Paper: PMC8261504 (part 174 of 183)
Source: Rummagene, which extracts columns of genes from supplementary tables. Genes are given as human symbols even where the study used another organism, and not in the table's order.

Column: ADVS-8-2101458-s006.xlsx-S_Table_8_1_TCGA-Unnamed_810
Caption: Supporting Table 8.1  Click here for additional data file
Genes (57): ADORA2A, ASPH, BUB1B, CALM3, CAPNS2, CCNB2, CD207, CHAC2, CHORDC1, CHRDL1, CLCNKB, CSH2, CYTH2, DAPK2, DHH, EARS2, ETNK1, FABP4, FCHO2, FGF18, FZD7, GPR37L1, H3C12, HNRNPC, KPNA1, LGALS14, MAPK6, MRPL15, MSRA, MYNN, NACC1, NEDD9, NSMCE1, OPN4, PAWR, PRM3, PRPF38A, PSMD6, RAB11FIP1, RBMXL1, RETREG3, RFK, RIPOR2, RPE, RUNX3, SEMA6D, SFPQ, SLC25A46, SLC28A2, SSB, STC1, SV2B, TSC1, UCK2, UPK1A, WNT2, ZNF35

Column: ADVS-8-2101458-s006.xlsx-S_Table_8_1_TCGA-Unnamed_811
Caption: Supporting Table 8.1  Click here for additional data file
Genes (56): AAAS, ADRB2, AJAP1, ANKRD49, APOH, ARB2A, ARPP19, AZGP1, BID, CARNMT1, DUOXA2, EGLN1, FAM3C, FARS2, FASTKD2, FGF19, FNDC3B, G3BP2, GBF1, GH2, GNG8, H4C13, H4C16, H4C4, HMGN4, HSF2, IGFBP3, INSIG1, KLHDC3, KRT14, LEPROT, MPHOSPH6, MRPL3, NFU1, NUP62, PPCS, PSMA5, RAF1, RNF181, SEC61A2, SLC27A2, SORBS3, ST7, TIA1, TKT, TOB1, TOR2A, TRAP1, TRIM27, TRIOBP, USP6, VAMP5, WDR5, WNT3, ZBTB32, ZBTB7A

Column: ADVS-8-2101458-s006.xlsx-S_Table_8_1_TCGA-Unnamed_812
Caption: Supporting Table 8.1  Click here for additional data file
Genes (56): ADRA2A, ANXA1, ARHGDIA, ARHGEF6, ARIH1, BTAF1, CD200R1, COL18A1, CYLD, FARSB, FGF2, FOSL2, G3BP1, GGH, GNAS, IFIT5, IMPDH2, KIAA0319L, LARS1, LBH, LDHA, MAPK1, MYL3, NATD1, NES, NEUROD6, NIBAN1, NUP155, OTP, PDLIM2, PLXDC1, PPP1CB, PROSER3, PSMC3IP, PWP2, RDH5, RNF141, RXYLT1, SASS6, SHMT2, SHQ1, SHROOM1, SMG7, SWAP70, TBR1, TCF3, TCTA, TGIF2LY, TRAPPC9, TRIM41, WASL, WDR31, WIPI1, WNT5A, ZBP1, ZYG11B

Column: ADVS-8-2101458-s006.xlsx-S_Table_8_1_TCGA-Unnamed_813
Caption: Supporting Table 8.1  Click here for additional data file
Genes (56): ADGRG6, ADNP, AGO2, AMPD1, ANKRD10, APOB, BIRC5, BPNT2, C19orf47, CALR, CCDC181, CD302, CEP120, CPSF4L, DCTPP1, DECR1, DHRS3, DUSP6, EFEMP1, EMILIN1, FAM3A, FGF20, GALNT18, GNAS, GOLM2, GRM8, HMGA1, IHH, IPO8, KCTD12, MRPS34, MSC, MTMR6, MYF6, PAM, POLR3A, PRR5, RAB22A, RBM6, RETREG1, RNF2, RNF6, ROCK2, RRM2B, RSPH14, SFTPC, SLC7A5, SMNDC1, SPATA25, TIMM21, UBALD2, UBP1, WNT6, YIPF2, ZFP36L1, ZNF568

Column: ADVS-8-2101458-s006.xlsx-S_Table_8_1_TCGA-Unnamed_814
Caption: Supporting Table 8.1  Click here for additional data file
Genes (57): A2ML1, ACSM5, ADCY6, ARMC1, ATG3, AZIN1, BDNF, BLVRA, BROX, BTG3, C2, C2orf69, CALCOCO1, CATSPERG, CBR4, CCDC18, CDC42EP4, CFAP206, CIP2A, CSF1, CSGALNACT2, DOCK8, DYRK2, EIF3H, EIF4A3, FARS2, FCGRT, FGF21, GABBR2, GALNT11, GAN, GDF7, GINS1, GXYLT1, H3C4, HMBS, IFFO2, JMJD1C, LCOR, LDHB, LZIC, MYH7, NMI, POLD2, POLR3GL, PPP1CB, RAD51, RTL8C, SCUBE1, SH3YL1, SLC11A2, SMOC2, THRAP3, TRAP1, TSSK6, WNT7A, YAF2

Column: ADVS-8-2101458-s006.xlsx-S_Table_8_1_TCGA-Unnamed_815
Caption: Supporting Table 8.1  Click here for additional data file
Genes (54): AGO1, ARHGDIG, ARSJ, B3GAT1, BCL11A, BCS1L, CAMK2A, CCDC85B, CCNK, CD8A, CDC42, CEBPG, EIF4E, F13A1, FGF22, IFIT3, IGSF21, IL1RAP, IVD, KIF2C, LGALS7, LGALS9, LRRC58, MAGOHB, MAP3K2, MPHOSPH8, MR1, MYDGF, NDRG1, NTHL1, PLXNA1, PMS2, PPIB, PTAFR, PTPRK, RAB5A, RGS6, RND1, RPS24, RPS3A, SLFNL1, SNRPA, SNX27, SPINK14, SRSF4, ST6GALNAC2, TACR3, TAF4B, TES, TIMM8A, TMEM135, UBE2V1, WDR93, WNT7B

Column: ADVS-8-2101458-s006.xlsx-S_Table_8_1_TCGA-Unnamed_816
Caption: Supporting Table 8.1  Click here for additional data file
Genes (56): ADAMTS2, ADAMTS3, APEX2, BIRC5, CEP85, CERKL, CIP2A, CNOT1, CYFIP2, DDR2, DGKZ, EBPL, EEIG1, ENTREP3, EPHA10, ESS2, FECH, FGD3, FGF23, GAB2, GNA14, IRF4, JMJD6, MAPT, MBD4, MICOS13, MIEF1, MNX1, MTSS1, NCOA3, NOXO1, NT5DC2, OSBP2, PDLIM5, PLEKHG2, PPP1CC, PSMD7, RIMOC1, RNF11, RPL32, RPS6KA5, SECTM1, SLC71A2, SNX15, SNX21, SPMIP3, SPRED2, TMEM87A, TRIM11, UBAC2, UBXN4, VPS4B, VSTM2L, WNT8B, ZNF33B, ZNRF3

Column: ADVS-8-2101458-s006.xlsx-S_Table_8_1_TCGA-Unnamed_817
Caption: Supporting Table 8.1  Click here for additional data file
Genes (55): ACP7, ANKH, ARHGEF11, ARMC2, BAMBI, C8orf76, CALCOCO1, CALM1, CAMK2B, CDC5L, CENPU, CMTM6, COBLL1, CTTN, CXXC5, DPPA4, EXOSC5, FABP1, FGF3, FOXD4, GLT8D2, GNA13, HMGB2, ID3, KDM2A, LGALS13, LHFPL4, MALT1, MCCC2, MDM4, MESP1, MMP25, MORN2, MTHFD2, NAGPA, NDUFS3, NECAB3, PDIA3, PI3, PRR13, RABEPK, RAD51C, RPL15, SCN7A, SLAIN2, SLC35F3, SMC2, SNORC, TAT, TBC1D2, TNFRSF10D, TRPA1, UBLCP1, WNT10B, ZNF207

Column: ADVS-8-2101458-s006.xlsx-S_Table_8_1_TCGA-Unnamed_818
Caption: Supporting Table 8.1  Click here for additional data file
Genes (56): AFF4, ALDH3B1, ANKRD13D, ARHGEF17, ATAT1, ATG2B, ATG3, BASP1, CD68, CHAF1B, CLEC12B, CNTRL, COL4A2, CTDSP1, CYP2A13, FAM216A, FAR1, FGF4, FZD1, GAD1, GCNT1, GPX4, HDAC6, ISCA1, KLK12, MAST4, MGAT2, MGME1, MMP28, NDUFAF3, NUP50, OSER1, PHF13, PSMD11, PTPN11, PTPRF, RAB31, RNMT, SLC5A6, SLC7A11, SLC7A5, SPRY4, STMN2, STXBP1, SUPT7L, TBL1X, TK1, TMEFF2, TMEM176A, TPRG1L, TRIM44, UBE2V2, UNC93B1, WASF1, WBP1L, WNT11

Column: ADVS-8-2101458-s006.xlsx-S_Table_8_1_TCGA-Unnamed_819
Caption: Supporting Table 8.1  Click here for additional data file
Genes (54): ABHD13, AKAP13, ANKRD13C, BBS4, BPGM, CEACAM6, CGNL1, COL15A1, CSRNP1, DEFB126, E2F3, ESYT2, FANCL, FBXO8, FGF5, GATAD1, GTSF1, HNRNPA0, HOXD4, HSPA4L, HSPA9, HTRA1, IQGAP3, MAGI1, MON2, NECTIN1, NINL, NOC3L, P2RY14, PFKFB3, PLCE1, PPA1, PPP1R9A, PPP5C, PTPRT, RBMS1, RMI1, RNF183, RPN2, S100A13, S100A7A, SH3D19, SIDT1, SLC25A40, SLC35F3, SLITRK6, SMIM14, STING1, TMEM117, TSPAN15, UNG, USP36, WNT2B, YWHAG

Column: ADVS-8-2101458-s006.xlsx-S_Table_8_1_TCGA-Unnamed_820
Caption: Supporting Table 8.1  Click here for additional data file
Genes (54): BCAM, CAMK2D, CCSER2, CDC42, CDCA7, CEACAM3, CNTNAP1, COQ8A, CST6, CTSG, DNAJC13, EIF2A, ERLIN1, F13B, FAM193A, FBXW9, FGF6, GDF15, GPR150, HDIP1, HERC4, IFT25, IQCH, MPZL1, NAGA, NDC80, NT5DC2, NUDT5, NUDT8, PEX5L, POGZ, POU4F3, PPHLN1, PRR13, QTRT1, RFTN1, RGS9BP, RHOC, RPS6KA3, SEMG1, SF3A1, SLC1A1, SLK, SPCS3, SPEF2, SRPK1, STIL, TCEAL8, TGFBR2, TTC5, UBP1, WNT9A, XCL1, ZNFX1

Column: ADVS-8-2101458-s006.xlsx-S_Table_8_1_TCGA-Unnamed_821
Caption: Supporting Table 8.1  Click here for additional data file
Genes (52): ACADS, AK1, B2M, BCL2L10, CD79A, CHST14, CLDN18, CXXC1, DNMT1, ENDOG, EPHB4, ERP27, FGF7, FOXQ1, FUT9, GLO1, GNG13, H4C4, IGFLR1, KEL, KHK, LPIN3, MAS1, MATN3, MED13L, MINDY1, MTAP, MTF2, MTFP1, NCAPG2, NECTIN4, NOP53, NR0B1, PPID, PRPF40A, PWP2, RAP1A, RGL1, SFMBT1, SLC25A5, SLC6A6, SMIM3, STOML1, TBCA, TIMM21, TLR10, TPK1, UPP1, WDR36, WDR43, WNT9B, XK

Column: ADVS-8-2101458-s006.xlsx-S_Table_8_1_TCGA-Unnamed_822
Caption: Supporting Table 8.1  Click here for additional data file
Genes (53): AKR1B15, ANOS1, ARHGAP44, ATXN7L2, AURKA, BATF, BCL11A, BIRC3, BRI3BP, CISD1, COA1, CRIP1, CTPS1, DAB2IP, DHX16, DONSON, DRG1, EBF3, ENTREP1, FGF8, FKBP5, GNAL, GPR62, HPX, KRT18, MAVS, MCM4, MT1H, NCK1, NEK7, NOCT, NUDT15, OXCT2, PAFAH1B3, PICALM, PLP2, PRELID1, PRRT3, RAB9A, REEP1, RFX3, SCRN2, SEH1L, SNX2, SPATA13, SPSB4, TMEM145, TMEM171, TNNC2, TUBB2A, UNC13B, YWHAB, ZMYND12

Column: ADVS-8-2101458-s006.xlsx-S_Table_8_1_TCGA-Unnamed_823
Caption: Supporting Table 8.1  Click here for additional data file
Genes (53): ANPEP, BAG5, BMP6, CCDC50, CCL13, CDC45, COPS9, CREBBP, CXCR4, DEPDC1B, DICER1, DLGAP4, DNAH11, DRAP1, DUOX1, ENOX2, FGF7, FGF9, GATM, IRGC, KIF18A, METAP1, METTL1, NANOS1, NDUFA2, NRROS, PDHB, PIP4P2, PITPNB, PKN3, PLEKHS1, POLD2, PPAN, PPAT, PPIE, PPP6C, PTHLH, SDCBP, SETBP1, TAF4B, TASOR, TBL1X, TMEM9, TRNP1, TXLNA, UQCRC2, USP12, VPS54, WDR62, XRCC5, ZFP3, ZMYND8, ZNF200

Column: ADVS-8-2101458-s006.xlsx-S_Table_8_1_TCGA-Unnamed_824
Caption: Supporting Table 8.1  Click here for additional data file
Genes (53): ABTB3, AGPAT2, AMDHD2, AP1AR, ARL13B, ATP5MJ, BET1, C5, CANX, CDHR5, CDK11B, CYB561D2, CYB5R3, DAAM2, DCC, DENR, DPM1, DSG3, DTL, FAM120AOS, FAM167A, FGFBP1, FZD5, GAL3ST1, GCH1, GPSM1, GRK6, HES6, HS1BP3, IBTK, IFNAR1, IKZF5, IL1RN, LAMC3, LPGAT1, MC1R, MINDY2, NPDC1, PAPSS1, PCDH8, PCSK2, PTGES3, RANGRF, RBFOX2, RECK, SBNO1, SNRNP70, ST8SIA4, TPD52L1, TRIM8, ZIC4, ZNF221, ZNF43

Column: ADVS-8-2101458-s006.xlsx-S_Table_8_1_TCGA-Unnamed_825
Caption: Supporting Table 8.1  Click here for additional data file
Genes (53): ARHGDIG, ATP5MF, C2orf15, CA3, CACNA1C, CAPZA1, CAST, CBLC, CEP70, CNN1, COL24A1, COTL1, DHX9, DLX1, DNAJC28, EDEM1, EEIG2, EVI2A, FGFBP2, GAK, GHRL, ITPR3, KCTD17, KIFAP3, KLHL5, LDAH, MAP3K14, MCL1, MGME1, MINDY4, NDUFB3, NECAP1, OR5H6, ORC4, PAFAH1B1, PANX1, PDIA4, POU3F4, RAD23A, RBBP8NL, REEP1, RIDA, RMI1, RSRP1, SCAMP2, SETBP1, SH2D4A, SLC30A1, SLC38A9, SMAD3, SMOX, TBC1D15, TRIM58

Column: ADVS-8-2101458-s006.xlsx-S_Table_8_1_TCGA-Unnamed_826
Caption: Supporting Table 8.1  Click here for additional data file
Genes (54): ACVR1C, ANKIB1, ARHGEF12, BLOC1S3, CAMKK2, CAPZA2, CDO1, COL9A1, CSPP1, DKK2, ENSA, FAM110A, FASTKD2, FGFBP3, GABPB2, GAGE4, GAS7, GFPT1, GLRX, HIPK1, HSD17B10, ID3, IRAK1, JMJD6, LPCAT3, MEA1, MKRN3, MLANA, NOP16, NSD2, OR5H2, PIK3R5, PLEKHN1, PODXL, PSMC6, RDH13, RMI1, RNF128, RREB1, SCML2, SLC14A1, SLC1A4, SORT1, TECTA, TMEM125, TRIM37, UAP1, UBR1, UNC119, UNC5C, VEZF1, WDHD1, ZEB2, ZNF273

Column: ADVS-8-2101458-s006.xlsx-S_Table_8_1_TCGA-Unnamed_827
Caption: Supporting Table 8.1  Click here for additional data file
Genes (50): ARK2N, ATG13, ATP6V1E1, ATP6V1H, AXL, BFAR, BTBD19, CASP1, CRX, CTNND2, DYNLRB2, EPHA8, FBP1, FBXL14, GSTM4, H2AC18, HMOX2, HNRNPL, HS6ST1, LPCAT2, LUM, MAPK8IP2, MTMR12, NCAPD3, NOP14, NUP37, OR4K5, PAXIP1, PISD, PITPNB, SCD, SH3KBP1, SLC35B4, SLC35F6, TCF12, TCF3, TDP2, TMEM38B, TMEM39B, TMEM63A, TNFRSF18, TNFRSF9, UNC79, USP6, VEGFD, WAPL, WASHC5, ZFP36L1, ZFX, ZNF551

Column: ADVS-8-2101458-s006.xlsx-S_Table_8_1_TCGA-Unnamed_828
Caption: Supporting Table 8.1  Click here for additional data file
Genes (53): ADGRG1, ARL6IP6, ATP6V0E1, AVEN, CASP2, CCNE1, CHST1, CLCA1, COQ8A, COX15, DOK4, EBF3, EOLA1, EPB41L3, FEN1, FLG, FRAT2, GAL3ST1, GPATCH2, HACL1, HAX1, HES6, KCNA7, LRR1, MATR3, MED13L, MRPS18C, MYO10, NBPF1, NBPF10, NEK1, NUBP1, OR51G1, PHGDH, PPP1R15A, PPP1R3B, RIPOR2, RPSA, S100A9, SCD5, SENP1, SHMT2, SLCO4A1, SOCS1, ST8SIA3, TCIRG1, TLR6, TNRC6A, TRAIP, UCHL5, WDR77, ZNF277, ZSWIM9

Column: ADVS-8-2101458-s006.xlsx-S_Table_8_1_TCGA-Unnamed_829
Caption: Supporting Table 8.1  Click here for additional data file
Genes (51): ABCC6, ANKRD33, APOM, ATP6V1D, C15orf61, CBX1, CCPG1, CD276, CYB5B, CYTIP, DCXR, DPH3, DTYMK, EIF3B, ENG, EPHA1, FLG2, FOXP2, GALNT8, GAS7, GNMT, IMPA2, JUN, LDLR, LMBR1L, MAB21L1, MACROH2A1, MBOAT2, MT1G, NOC3L, NTN4, OR51B4, PCGF6, PGAM5, PITPNM2, PRELP, RELCH, RILP, RLF, RNF144A, SAC3D1, SGMS1, SIX4, SMAD2, SMNDC1, SSMEM1, SYNCRIP, TET1, TRPV2, TUBGCP3, ZNF114

Column: ADVS-8-2101458-s006.xlsx-S_Table_8_1_TCGA-Unnamed_830
Caption: Supporting Table 8.1  Click here for additional data file
Genes (52): ABCD3, ACAD9, ARHGEF26, AVPR2, BDH1, C18orf54, CASP4, CCDC12, CCT3, CHD4, COL4A6, CRLF3, EIF2B1, FAM89A, FANCL, FBXO48, FGD4, FLT3LG, GMPS, GUCY2D, IGF2BP2, ITPRID2, LSM10, METTL1, MIGA2, MOGS, MTIF2, MYO19, OR51B2, P2RX5, PMEPA1, PRNP, PRODH, PRSS23, PSPH, RANBP1, RPL37A, SELPLG, SSBP1, SURF4, SYNGR4, TGFB1, TJP2, TSNAX, TWSG1, TYMP, UQCRC1, VAV1, YTHDC1, ZBTB34, ZCCHC2, ZNF207

Column: ADVS-8-2101458-s006.xlsx-S_Table_8_1_TCGA-Unnamed_831
Caption: Supporting Table 8.1  Click here for additional data file
Genes (52): ADAMTS2, APAF1, ARL17A, BDH1, CASP8, CNTROB, COL4A6, EDN3, EGLN3, ELOVL3, EMP3, ENTPD4, EPB41L1, ERO1A, FAM20C, FRZB, G3BP2, H2AJ, HDAC1, INAVA, KASH5, KIF9, LARGE2, MBD2, MECP2, MEOX1, MTMR1, MTMR6, NEB, NEK7, NFKB1, NKX6-1, NMT2, NUDCD3, OR52N1, PGM3, PHLPP1, PHTF2, PPP4C, RAD18, RBMS1, RHNO1, SDC2, SLC6A9, SMC2, STAM2, SULT4A1, ULK2, VAMP4, ZFPM2, ZNF506, ZNF552

Column: ADVS-8-2101458-s006.xlsx-S_Table_8_1_TCGA-Unnamed_832
Caption: Supporting Table 8.1  Click here for additional data file
Genes (51): ADRA2A, AQP11, ASAP1, CCL19, CCNA1, CD3E, CHD1L, CITED2, CYCS, DCXR, DENND5A, EDEM1, EEA1, EFCAB11, FHOD3, FST, GPR146, H4C4, HUWE1, IFRD1, IL11RA, IL17RD, IL4I1, IL5RA, KCNE1, KCNS1, KRT4, LHX2, MSH6, MSI1, MSX2, OR4F5, PABPC4, PFN4, PPIF, RAB27A, RCN3, SALL3, SERPINB5, SKP2, SNX30, SRSF10, STX1A, SUV39H1, TH, TMED1, TOPBP1, TP53AIP1, TSPY2, UPK1A, UPK3A

Column: ADVS-8-2101458-s006.xlsx-S_Table_8_1_TCGA-Unnamed_833
Caption: Supporting Table 8.1  Click here for additional data file
Genes (52): ABHD3, BBS9, BTRC, CEP295, CLPB, COPB1, COX11, CXCR5, CYRIB, DGCR8, DSN1, EIF2S2, FOXRED2, FSTL1, FSTL4, FZD1, GAR1, GLIS1, GMPS, GPR82, GTF3A, GYPC, HTATSF1, ID2, IK, ITGA4, KLK2, MAFB, MAPDA, MBNL1, MYOD1, NFATC2, NLRC5, NME1, NR5A1, NRP1, NUP107, OR2A4, PDGFRB, RAB11A, SCT, SERPINB13, SHISA2, SRSF11, STMN1, STOML1, TAF12, TMEM179B, TRPC1, TUBB2A, UFD1, ULBP2

Column: ADVS-8-2101458-s006.xlsx-S_Table_8_1_TCGA-Unnamed_834
Caption: Supporting Table 8.1  Click here for additional data file
Genes (51): ADGRF1, ARL2BP, CASP9, CD63, CILK1, CLDN18, CLNS1A, EIF3M, ENO1, FIGNL1, FSTL3, GAGE5, GAL3ST1, GP2, GREB1L, GRPEL2, HLA-DMB, IGF1R, ISYNA1, ITGB3BP, KCNK13, KCNK2, KIF4A, KLF5, LEMD3, LETMD1, LRATD2, LSM14A, LYRM7, MANEAL, MINDY2, MLF1, NEFL, NRAS, OR4K1, PDCD2, PROS1, PSTPIP1, RAD18, RANBP1, SDF2, SEMA5B, SLC5A6, SPATC1, STOM, TCF7L2, TSPO, UQCR10, VMP1, ZNF358, ZNF407

Column: ADVS-8-2101458-s006.xlsx-S_Table_8_1_TCGA-Unnamed_835
Caption: Supporting Table 8.1  Click here for additional data file
Genes (51): ADAM19, AGFG1, ANPEP, AP2B1, BANK1, CALCA, CDH8, CFAP298, CHUK, CTSL, DDX28, DDX39B, EHD4, ERP29, GDE1, GDF1, GDI2, GNL3L, GTF2IRD2, H2BC12, HSF4, HSPA14, IGF1R, IGFBP7, INA, LHFPL2, LPIN2, LSM14B, MATK, MSH2, MTMR4, NFRKB, OPLAH, OTOP1, PIMREG, PRDM14, PRELID3B, PRKAA1, PTGR3, RABGAP1, RACK1, RNF135, RPA1, RXRA, SCD5, SMURF1, TFDP1, TMEM163, TMEM63C, TOMM20, WBP2

Column: ADVS-8-2101458-s006.xlsx-S_Table_8_1_TCGA-Unnamed_836
Caption: Supporting Table 8.1  Click here for additional data file
Genes (52): ALG8, ANKRD29, CACNG6, CALCB, CASP10, CDC42EP4, CLCN5, CRELD1, CRIPT, DRC12, DRC8, ETFA, GDF10, HBS1L, HHATL, ID2, IDNK, IFIH1, INF2, JUN, KCNJ2, KCNN1, LACTB, LHFPL6, LLPH, LPXN, LYPD1, MDFIC, MMS22L, NFIL3, OGT, PAPOLA, PMM1, PPIB, PRG2, PRKAB1, RAB31, RBM7, SLC16A6, SLC38A1, SUSD1, TERF2, TMCC3, TMEM151A, TOMM40, TUBA4B, TUFM, WDR43, WNT5A, ZKSCAN3, ZMYM3, ZNF12

Column: ADVS-8-2101458-s006.xlsx-S_Table_8_1_TCGA-Unnamed_837
Caption: Supporting Table 8.1  Click here for additional data file
Genes (52): ACTR5, AFF1, AKT1S1, ATP6V1G2, BDKRB2, BECN1, CABYR, CBS, CCL2, CLDN22, CLNS1A, COASY, DENND4A, ENPP4, EPHA3, FEZF2, FYN, FZD3, GDF11, GHR, GMPPB, GNPAT, GON4L, GPC3, GSTM1, HTR1A, KATNA1, KLHL12, MEX3D, NBEAL1, NET1, NHERF1, OPA1, OSBPL1A, OSBPL8, OSR1, PCGF6, PLXNB2, PRKRIP1, RAB2A, RB1CC1, RCE1, RFC4, RIF1, SCARB1, SLC39A10, SLFN11, TFAP2A, TMCC2, TSPAN6, UBE3B, ZDHHC3

Column: ADVS-8-2101458-s006.xlsx-S_Table_8_1_TCGA-Unnamed_838
Caption: Supporting Table 8.1  Click here for additional data file
Genes (52): ABCB8, ADM2, ANP32A, ATG7, C6orf120, CAPG, CARD11, CATSPER2, CDR2, CENPA, CNIH1, CPXM1, CYBB, DSC3, EML2, ERGIC2, GDF15, HOXB1, HRAS, ICAM4, ICOS, ITGB7, KLHDC7B, LILRA2, MRPS18B, MTDH, NDUFA5, OAS3, OSR2, PIK3R4, PINK1, PLEK, PLPP3, POLR2F, PRIM1, PSMB1, PSMB7, RIN1, RNF26, SCNN1A, SESN1, SLC44A1, SRSF5, TMEM138, TOP1MT, TPMT, UCHL5, VPS33A, VWA8, WEE1, ZNF467, ZSCAN1

Column: ADVS-8-2101458-s006.xlsx-S_Table_8_1_TCGA-Unnamed_839
Caption: Supporting Table 8.1  Click here for additional data file
Genes (51): AFAP1L2, AGO2, AMOTL2, ARFGEF1, B4GALT6, BYSL, C2orf68, CALM1, CCDC148, CCNB1, CHCHD3, CLEC12A, CSE1L, CTDSPL2, CXCL3, DCTN5, DDI2, EEF2K, ENC1, EXOSC2, GDF2, KANK1, KCNA3, KIR3DL3, KLF10, LDLRAP1, NGFR, NUFIP1, OR6N2, PDCD2, PRDM8, PTP4A1, RIF1, RPL31, SARAF, SCRG1, SINHCAF, SLC26A5, SMN1, STK38, SYK, TBC1D1, TSPAN8, TSR3, UBD, UCHL5, UQCR10, VHL, WASF1, WDHD1, WFDC3

Column: ADVS-8-2101458-s006.xlsx-S_Table_8_1_TCGA-Unnamed_840
Caption: Supporting Table 8.1  Click here for additional data file
Genes (52): AHDC1, ALMS1, ATP6V0D1, ATP6V1C1, BRME1, BSCL2, C17orf75, C19orf53, CCNYL1, CDK12, COG3, CUL3, EXD1, FIGNL1, FUCA2, GDF3, GIPC2, GLS, GPM6B, H3C13, KIF23, KIF3C, KIR2DL3, MAPRE1, NUP62, OAT, OR1I1, PHF20, PIR, PLET1, PSMA5, R3HCC1, RAB14, RAD51C, RBPMS, RFC3, RMI1, RNF103, SACK1D, SLC9A9, TFE3, TIMCC, TMEM203, TRPV2, TUBA1B, UBE2I, USP8, VTN, WDR35, WNT10A, ZBTB6, ZSCAN30

Column: ADVS-8-2101458-s006.xlsx-S_Table_8_1_TCGA-Unnamed_841
Caption: Supporting Table 8.1  Click here for additional data file
Genes (52): AMACR, ARL4C, ATP5IF1, AZI2, C3orf38, CAD, CALM2, CENPW, CEP57L1, CFAP68, CLCN5, CMPK1, COL26A1, CUL2, DFFB, ELOA2, FANCL, FOS, FOXD1, FRZB, GDF5, GNL1, GPR139, H4C13, HEMK2, HOXD1, HTR6, IGF2BP3, JPT1, KIF13B, KIR2DL1, KPNA2, METTL5, NDRG2, NDUFB6, NSF, OR4F29, PDCD7, POLQ, PRDX2, RABEP1, RPL14, RPL27A, S100A10, SCUBE1, STING1, THEMIS2, TNFRSF18, VCPKMT, WNT7B, YWHAH, ZNF749

Column: ADVS-8-2101458-s006.xlsx-S_Table_8_1_TCGA-Unnamed_842
Caption: Supporting Table 8.1  Click here for additional data file
Genes (52): ARHGAP29, ARHGEF16, ATP1B3, BNIP3L, C11orf58, CALM3, CCT4, CFAP53, CLIC4, CSAD, CUL1, DEPDC1B, DOK6, ERG, FAAH, FAM184A, FAM3A, FSCN1, GDF6, HES5, HNRNPR, HOXA10, HOXC13, HSD17B10, HSPB1, INPP4A, KIF3C, KIR2DS4, LRRC49, MCOLN3, MDH1, NDRG1, NDUFS3, NUDT12, POGZ, PRELID3A, PRSS35, RBM14, RBPJ, RIMOC1, RPS24, RPS27A, SEZ6L2, SGPP1, STK39, TEX9, TIMM9, TMEM167A, TNFSF13B, UCN, VTCN1, YBX3

Column: ADVS-8-2101458-s006.xlsx-S_Table_8_1_TCGA-Unnamed_843
Caption: Supporting Table 8.1  Click here for additional data file
Genes (51): ABTB2, ATXN1, AVPR1A, CBR3, CLTC, CNOT8, COL4A2, CSGALNACT1, CSGALNACT2, CYP4B1, DDX54, EMG1, ESF1, FDFT1, FGFR1OP2, FNBP1, GDF7, GRB10, HIRA, HSPB2, IFT27, IL16, KIF2B, LARP4, LNPK, LRRC37A3, LRRC42, MAP2K2, METAP1, MRM2, MUCL1, NANS, NCR1, NRDC, PLD6, POLD4, QNG1, RARRES2, RGCC, ROR1, SKIC8, SLC31A2, SPTLC2, SQOR, STT3A, TARS1, TAS1R2, TCF4, TXNIP, TYMS, ZNF644

Column: ADVS-8-2101458-s006.xlsx-S_Table_8_1_TCGA-Unnamed_844
Caption: Supporting Table 8.1  Click here for additional data file
Genes (51): AJUBA, ARHGAP1, ASAH1, BCAT1, BRSK1, BYSL, C1QL4, CC2D2B, CENPM, DCLRE1B, DLX5, DUSP15, FAS, FECH, GCH1, GDF9, GPR101, GPR180, GSTO1, GTPBP4, H1-2, HIC1, HSPB6, IRF6, KNDC1, KTI12, MARK3, MRPL18, MT1E, NDUFC1, OSTF1, PHTF1, PITPNA, POMGNT2, PPIG, PRCP, PRELID1, PSPC1, PTP4A2, PTPRA, RILPL2, SLC2A1, SMARCC1, SYNE2, TAS1R1, TBC1D2, TMTC3, TRIM63, UBE2D1, UBE2Z, UHMK1

Column: ADVS-8-2101458-s006.xlsx-S_Table_8_1_TCGA-Unnamed_845
Caption: Supporting Table 8.1  Click here for additional data file
Genes (52): AFAP1, AFF1, ARMCX1, ATP8B1, AURKA, BAG4, BARX1, BZW2, CHEK2, CTNS, CUL9, EEF2, GBA1, GDNF, HNRNPA1L2, IFITM1, IFRD1, KCNMB2, KPNA3, KRT4, MFAP2, MLXIPL, MRPL57, NCBP2, OAF, OCM2, OR5AC2, PDE10A, PIGK, PLIN2, PPARD, PRKCE, PXYLP1, RBP7, RGS2, RNF187, SLC25A45, SLC44A1, SPHK2, SPSB2, STX12, TAB3, TMC7, TNPO1, TP53I13, TUBB3, TXNIP, UBAP2L, UCHL5, ZNF628, ZNFX1, ZWINT

Column: ADVS-8-2101458-s006.xlsx-S_Table_8_1_TCGA-Unnamed_846
Caption: Supporting Table 8.1  Click here for additional data file
Genes (51): ACOX3, ARG2, AURKC, BHLHE23, CCZ1, CD9, COX20, DCLRE1B, DDX21, DTD1, DVL1, EVPL, EXO1, FANCC, FIGLA, FKTN, GH1, HOXB13, HSPBP1, IFT88, IKBKE, ITGAV, JAZF1, KRT12, LIMCH1, MAN2A1, MELTF, MPRIP, NAP1L1, OR4F17, PDK3, PMP22, POLR2J, RAE1, RANBP1, RET, RNF152, SAT2, SERBP1, SF3B6, SLC27A2, STK39, TMEM106C, TMSB10, TSPAN5, UBE2Q2, ULK2, WDR36, ZNF398, ZNF598, ZNF704

Column: ADVS-8-2101458-s006.xlsx-S_Table_8_1_TCGA-Unnamed_847
Caption: Supporting Table 8.1  Click here for additional data file
Genes (50): ADGRG1, C1QBP, CA3, CCND1, DSE, DVL3, FADS2, FLRT2, GH2, GPR68, HAUS6, HOOK3, IARS2, IFT54, IL7, INTS6, KIF11, KRT5, KSR1, LAMP2, LDHA, LEF1, LIPC, LTBR, LYPD5, MCM8, MRM2, NDNF, NUDC, ORAI1, PARG, PNRC2, PRKCH, PRPS2, RAB19, RBM26, RGS13, RPL18, RPS27A, SERPINB3, SIX6, SLC16A6, SNRPD3, SNUPN, SNW1, TFCP2L1, TNC, WDR38, ZIK1, ZNRD2

Column: ADVS-8-2101458-s006.xlsx-S_Table_8_1_TCGA-Unnamed_848
Caption: Supporting Table 8.1  Click here for additional data file
Genes (50): CACNA1B, CALR, CAVIN3, CCNJ, CDCA5, CEBPB, CRYL1, DHCR24, DNAAF3, FBXO21, GAPVD1, GAS2L3, GFM1, GGCX, GRPEL1, HBEGF, HSPA1A, ID2, IGSF9, IL17RA, IL1RAPL1, LEFTY1, LNPEP, LYN, MIER2, MYH14, NASP, NUMB, OAZ1, OR4K15, ORC4, PARD6G, PATL1, PIK3R3, PKIA, PRPF31, PTGES3, PTPRM, RBBP4, RNF19B, S100A4, SLC25A11, STAP2, SULF1, THBD, TRAPPC6B, TSGA10, XPO4, ZSCAN21, ZXDC

Column: ADVS-8-2101458-s006.xlsx-S_Table_8_1_TCGA-Unnamed_849
Caption: Supporting Table 8.1  Click here for additional data file
Genes (50): ACSS1, ACTB, ADARB2, AJUBA, ARF4, AVPR1A, B4GALT3, DDX17, FAM131B, FAXDC2, FZR1, GPSM3, GRIA2, HAUS2, HCFC1, IDH3A, IFRD2, IKBKG, ITPR2, KIF14, KLF5, LRRC41, MBD3, MRPL57, MTPAP, OR8J3, P2RY6, PCDHB13, PDCD1, PGAP2, PLEKHG6, PLEKHM3, POU3F2, PRKACG, PRSS57, RAB31, RALB, RNF215, RPS13, RPS6KA5, RUVBL1, SCN3A, SMAD1, SORT1, TARBP1, TCF7L2, TM6SF1, TNNC2, TRIM67, UTP14C

Column: ADVS-8-2101458-s006.xlsx-S_Table_8_1_TCGA-Unnamed_850
Caption: Supporting Table 8.1  Click here for additional data file
Genes (49): ANKS6, APAF1, ASPHD2, ATXN7L3B, BGLAP, CABLES2, CCN1, CD38, CD58, CES1, CKAP4, CMTM2, DHX9, DNAJC19, FEM1A, FYN, HCFC2, HSP90AB1, IFITM1, IMPA1, KIF20A, LMNB2, MACROH2A1, MCM9, MYO5A, NDUFB10, NEGR1, NIF3L1, OBI1, OR51G2, OSBPL10, PLPPR3, PPAN-P2RY11, PRRC2C, PTPN5, PTPRU, RAB8B, RBMX, RHOU, SLIT1, SMARCA1, SMARCAD1, SNRPD1, STEAP3, SUFU, TAB2, TCTN2, UBE2T, ZNF706

Column: ADVS-8-2101458-s006.xlsx-S_Table_8_1_TCGA-Unnamed_851
Caption: Supporting Table 8.1  Click here for additional data file
Genes (50): ACCS, ACOT13, ACSBG2, ATF4, CHMP2B, CLSPN, CRAT, CXCL16, ECM1, ELAC1, FGF18, GDPD3, GPR19, GRK6, GRWD1, H2BC21, H3C8, HAS2, HGF, HYCC2, IER5, IL1B, ILRUN, KRT27, LNPK, MYO9B, NID2, NMT1, OR51E2, PAX3, PES1, PIAS1, PILRA, PSMC6, PTX3, R3HDM4, RASIP1, RBMX, RIMS1, RNF2, SACM1L, SCAMP1, SDF2, SMARCE1, SMURF2, STEAP1, SUSD2, TACSTD2, TGS1, TICRR

Column: ADVS-8-2101458-s006.xlsx-S_Table_8_1_TCGA-Unnamed_852
Caption: Supporting Table 8.1  Click here for additional data file
Genes (50): ALG6, ALOXE3, AQP7, ARHGEF10, ARNT, C18orf54, CBARP, CELSR1, CRTC2, CYB561, CYP2A6, DROSHA, EIF2S3, EPG5, ERGIC1, FBL, GEMIN4, HAX1, HGFAC, HHIP, HILPDA, HSPH1, KIAA0586, LARP1B, LRATD1, LSM5, MBD3L1, MRPS35, NFAT5, NNT, NUDT5, OASL, OR4P4, PLEK2, PPP2R5A, PRR23E, RAB43, RBMX, RBP1, RNGTT, RPL22L1, SPRY4, SRSF3, TBXAS1, TDG, TP53I11, TUBB, TUT7, UBALD2, UGGT2

Column: ADVS-8-2101458-s006.xlsx-S_Table_8_1_TCGA-Unnamed_853
Caption: Supporting Table 8.1  Click here for additional data file
Genes (49): ARL11, ATP9B, BFSP2, C1orf53, C6orf141, CDC45, CHMP4C, CNOT9, CRTAP, CUBN, CYCS, DDB2, EIF6, ESF1, FLI1, GJC2, GRIA2, HHIP, HS1BP3, IQGAP1, IRF5, ITGA5, KCNA6, KHDC4, MPL, MTHFD2L, NAE1, NANOS1, OR4C15, OR7D2, PATZ1, PLA2G3, PLPP6, PML, POU4F2, PXMP2, RAB37, RAD21, RALYL, ROCK2, ROR1, SAP30, SEC24A, SLC16A9, SLC25A14, SLC46A3, SOCS1, SRSF3, XPO1

Column: ADVS-8-2101458-s006.xlsx-S_Table_8_1_TCGA-Unnamed_854
Caption: Supporting Table 8.1  Click here for additional data file
Genes (50): ABHD17A, ADAM12, ADAMTS7, AHCY, AKAP13, AMD1, ATP5F1B, BLNK, BTC, BTK, CCNJL, CDK17, CYP1B1, DDX39A, DIS3, DYNLL1, EIF4G2, FUBP1, GSS, HAND1, HDIP1, HOXA2, HOXB8, HRNR, IFIT3, KLHDC9, LIX1, MAGEF1, NAV2, NEBL, NFYB, NRXN3, OR4A5, PAXBP1, PER1, PHF12, PPP1R8, RBBP5, RIN2, SDC2, SEPHS1, SH2D5, STIP1, TANK, TMEM184B, TXNDC15, U2AF2, UTP14A, ZHX2, ZNF587

Column: ADVS-8-2101458-s006.xlsx-S_Table_8_1_TCGA-Unnamed_855
Caption: Supporting Table 8.1  Click here for additional data file
Genes (50): ABLIM3, B3GNT6, BEND3, CCDC17, CGGBP1, CNTNAP3, COL8A2, CSAD, DBF4, DIRAS1, ERCC6L, FASTKD4, FZD5, GAD1, GAD2, GGT6, GORAB, GXYLT1, HAT1, HDAC6, IFNA1, IRS2, ISG20L2, ITIH5, KDM5B, KLHDC9, MFHAS1, MFSD11, MLLT3, MRPL41, MRPS7, NUP188, OR4A16, OTX1, PHACTR3, PLS3, PLXND1, POT1, PRPF4, RAB28, RBM11, RBP7, RPL9, RRAGA, SETMAR, SLC27A2, TLCD1, TNFAIP6, VASN, ZNF844

Column: ADVS-8-2101458-s006.xlsx-S_Table_8_1_TCGA-Unnamed_856
Caption: Supporting Table 8.1  Click here for additional data file
Genes (50): ALG10B, ANK2, ARL8A, ARPP19, ASAH1, ATP2A2, ATP6V1D, ATP6V1E1, CAP2, CAPNS1, CBL, CKAP4, CLP1, CNOT8, DCLK2, DNAH7, ELOA, EPHX1, GTF2IRD1, HLA-G, IFNA10, IGF2BP3, IKZF2, KDM4A, KDM6B, KTN1, MACIR, NID1, OR4A15, PAPOLA, PBX2, PDE1A, PDGFRA, POLR3H, RAD23B, RAX2, RETSAT, RHBDD3, RMI2, SDC3, SLAIN1, SLC15A4, SLC39A1, SYNE2, TIPIN, TMEM143, UBE2C, UBE2R2, WNK2, ZNF136

Column: ADVS-8-2101458-s006.xlsx-S_Table_8_1_TCGA-Unnamed_857
Caption: Supporting Table 8.1  Click here for additional data file
Genes (50): ADSS1, ARHGAP19, AUH, C18orf21, CASP14, CCN2, COX11, DDX6, ECHS1, ECT2, EDRF1, EIF4G3, FOXO6, GCDH, GRIK2, GRK3, GRPEL2, HLA-A, IFNA13, KRT4, LDLRAP1, LRCH2, MFSD12, MISP, MS4A8, NLE1, NTN1, NUCB2, NUDT22, OR10W1, OXCT1, PAMR1, PFDN2, PGK1, PYCR2, RANBP6, RPS14, RXYLT1, SHC1, SIM2, SLIT2, SNRPF, SV2B, TPRA1, TYMP, U2SURP, UBA3, VTCN1, ZDHHC9, ZNF184

Column: ADVS-8-2101458-s006.xlsx-S_Table_8_1_TCGA-Unnamed_858
Caption: Supporting Table 8.1  Click here for additional data file
Genes (49): ANKRD37, ASAP2, ATP11A, C9orf85, CBLB, CCSAP, CES1, CHST7, CITED1, CLCN4, CYP4F3, DHX57, DLG3, DPYSL5, DYRK2, EEF1AKMT2, ELAC1, GPLD1, GRIN2C, HDHD2, HOPX, HOXB1, IFNA14, LAMA3, ME2, MRPS22, MRPS26, MUC16, NFIA, NIFK, OR2AE1, PDGFRA, PKIB, POLR2B, RALA, RBBP7, RINT1, SFSWAP, SP2, SUPT20H, TACSTD2, TMEM59L, TPRG1L, TUBB2A, TUBB2B, TULP3, UBE2E1, ZFR2, ZNF85

Column: ADVS-8-2101458-s006.xlsx-S_Table_8_1_TCGA-Unnamed_859
Caption: Supporting Table 8.1  Click here for additional data file
Genes (49): ADAM15, AHI1, ASAP3, ATAD1, CA10, CALU, CASK, CD58, CDC23, CDC5L, CYP4F12, CYTH4, DBH, FBXL7, FMN2, GALNT7, GPR50, GRIN2D, GRTP1, HP1BP3, HTATSF1, IFNA16, IGF2R, IL17RB, IL1RAP, IRX3, JARID2, MOBP, NDUFA5, NENF, NFYB, OR4F16, PHYKPL, PPM1A, PRDX5, PRR22, PTPA, RETREG3, RNF138, RNF41, SEMA6D, SRFBP1, SYTL1, TNFSF11, TPO, UBXN2A, VIM, ZNF691, ZNF816

Column: ADVS-8-2101458-s006.xlsx-S_Table_8_1_TCGA-Unnamed_860
Caption: Supporting Table 8.1  Click here for additional data file
Genes (46): ABHD10, ARCN1, CAMK4, CDH2, CDK5R2, CENPF, CNTRL, CTSF, DCAF5, DNAJB1, FAABTP, FAF1, FAM181B, FJX1, FRS3, GATB, GOLT1B, GRN, HDAC2, IFNA17, IGSF8, KRT18, LBR, LRRN1, MAGI2, MAP1LC3B, MAPK14, MYOZ2, NAA50, NCKAP1, NXN, PADI2, PARM1, PPCS, PTGER4, PYCR3, RAB38, RIIAD1, RSPRY1, SH2D3A, SLC4A4, SREBF2, SSBP1, TMC8, UBE2T, UTP20

Column: ADVS-8-2101458-s006.xlsx-S_Table_8_1_TCGA-Unnamed_861
Caption: Supporting Table 8.1  Click here for additional data file
Genes (48): ACACA, ACAP2, ACD, ASPA, BAG4, BRCA2, CAMK1, CD160, CFAP100, COLQ, CPSF4, DNAJA2, ERCC6, FTO, GLUL, GPALPP1, HJURP, HMGN5, HOXA6, HOXD9, IFNA2, KRT8, MDM4, MREG, NDUFS8, OR10H4, OR6N2, PAK1, PLXNC1, POM121, POPDC3, PRDX1, PRKCH, PSMB4, PTAR1, RIOK3, RIPK1, SEMA6B, SFRP2, SIL1, SLC39A14, SLC7A11, SMC2, SYF2, TMEM88, UPF3B, URI1, VPS35

Column: ADVS-8-2101458-s006.xlsx-S_Table_8_1_TCGA-Unnamed_862
Caption: Supporting Table 8.1  Click here for additional data file
Genes (49): ATF5, BCAS3, BCAT2, BIRC6, BUB1, CCDC117, CHPF, CNN3, CYP27B1, DHRS4, DIAPH2, DNAJC6, DRAP1, FCER2, H4C16, HSPA14, IFNA21, KAT2B, KIF18B, KLHL4, MALT1, MAP4K4, MAST3, MCC, MCM10, MED16, MLC1, NRN1, NUDT21, OR6K2, OS9, OTUB2, PARK7, PDIK1L, PLPPR1, PRKN, PTPN21, RPL32, SH3GLB2, SUPT20H, TMPO, TNFRSF14, UBA7, UNC5A, VPS45, WSCD1, YLPM1, ZC3HAV1L, ZMYND8

Column: ADVS-8-2101458-s006.xlsx-S_Table_8_1_TCGA-Unnamed_863
Caption: Supporting Table 8.1  Click here for additional data file
Genes (50): AIF1L, ARID3C, ATPSCKMT, BID, CA2, CAV3, CITED2, CLEC4G, CLSTN1, CNPY2, CSF2RA, CSKMT, CTHRC1, EBAG9, ELAVL3, EPHA5, EPN3, FGD6, GDI2, GLUD2, HPCAL1, IFNA4, KRT9, LAMTOR5, LPCAT1, MCTS1, MSH6, MTDH, OR2G3, PIK3R2, PIMREG, RAD51AP1, RIPK2, RUSC1, SCTR, SECTM1, SERINC2, SIRT1, SNU13, STING1, TARBP2, TENM2, TF, THRA, TNFSF13B, TNRC6C, TRIM11, XPOT, XRCC6, ZBTB32

Column: ADVS-8-2101458-s006.xlsx-S_Table_8_1_TCGA-Unnamed_864
Caption: Supporting Table 8.1  Click here for additional data file
Genes (49): ADAMTS10, AGPAT2, APTX, ARHGAP35, ATP1A3, CAPN3, CCRL2, CXCR6, DHX32, DNAAF1, DNAJB6, DUSP14, ELOVL2, FADD, FAM120AOS, FOXN3, GDF15, GEN1, GLS, GRIK1, H2AC4, H3C14, HCFC1, IFNA5, IGBP1, IL17D, LMX1B, MED13, MIPOL1, NBN, OR2G2, PCBP1, PCMT1, PFKFB4, POLR1G, POMP, PPDPF, RFC4, RIN2, RRP15, RTP4, SPEG, STX8, THPO, TTK, USP18, VSTM2B, WDR76, WNT10B

Column: ADVS-8-2101458-s006.xlsx-S_Table_8_1_TCGA-Unnamed_865
Caption: Supporting Table 8.1  Click here for additional data file
Genes (49): ACTL9, ACTR3, ANOS1, ARHGAP11A, CAPG, CDH4, CDK5RAP1, CIDEC, COL1A2, CYTIP, FGD2, FOXK1, GMPS, GRSF1, HS2ST1, HSPA1B, IFNA6, IFRD1, INSM2, KARS1, KIF1A, MED28, NAA10, NANOS1, OR2C3, PDCD5, PGM1, POLD4, PRKAR1A, PRM2, RASSF5, RHEB, RPP14, SEC14L2, SLC13A3, SLC39A4, SMG9, SOCS2, SOD3, TIPRL, TMED3, TXLNA, UBE2J1, VIPAS39, XKR8, XRCC1, ZNF174, ZNF346, ZNF567
